Paper: PMC6309590
Source: Rummagene, which extracts columns of genes from supplementary tables. Genes are given as human symbols even where the study used another organism, and not in the table's order.

Column: NIHMS1510455-supplement-Supplementary_Tables_S1-S8.xlsx-Table_S3-Table_S3_Novel_Genes_Identified_in_10_927_ASD_ID_DD_Patients_in_denovo-db_v_1_5; NIHMS1510455-supplement-Supplementary_Tables_S1-S8.xlsx-Table_S3-Unnamed_1
Caption: of ASD and 5,303 cases with a diagnosis of ID/DD collected from 17 studies11,23-38 (**Supplementary Table 1**)
Genes (49): ACTC1, ADAP1, AGO4, ANP32A, AQP10, BTF3, C2orf42, CABP7, CAPN15, CHD3, EGLN2, FOSL2, H2AC6, HMGXB3, KCNS3, LARP4B, MTF2, NFE2L3, ODC1, PDK2, PLAC8L1, PRPF18, PSMG4, RFX8, RRP8, SEPTIN10, SF3B1, SHISA6, SKIDA1, SMARCD1, SNAPC5, SNX5, SRRM2, STC1, TAB2, TMEM178A, TMEM42, TNPO2, TNPO3, TRA2B, TRAF7, U2AF2, VCF1, VEZF1, WDFY4, WDR87, YTHDF3, ZBED11, ZBED8L

Column: NIHMS1510455-supplement-Supplementary_Tables_S1-S8.xlsx-Table_S4-Unnamed_8
Caption: of ASD and 5,303 cases with a diagnosis of ID/DD collected from 17 studies11,23-38 (**Supplementary Table 1**)
Genes (127): ABI2, ACHE, ACTC1, ADAP1, ADNP, AGAP2, AGO1, AHDC1, ANK2, ANKRD11, ANP32A, ARID1B, ASH1L, BCL11A, C2orf42, CABP7, CACNA1E, CASK, CBL, CDC42BPB, CDK13, CERT1, CHD2, CHD3, CHD4, CHD7, CHD8, CLASP1, CNOT3, CREBBP, CSNK2A1, CTCF, CTNNB1, CUL3, DLX3, DNMT3A, DSCAM, DVL3, DYNC1H1, DYRK1A, EEF1A2, FBXO11, FOXP1, GABRB2, GABRB3, GLRA2, GNAI1, GNAO1, GRIN2B, HECW2, HIVEP3, HMGXB3, HNRNPD, HNRNPU, IRF2BPL, ITPR1, KAT6A, KCNC1, KCND3, KCNJ6, KCNS3, KDM5B, KDM6B, KIF1A, KMT2A, KMT2C, KMT5B, LARP4B, MBD5, MED13L, MTF2, MYO1E, MYT1L, NFE2L3, NR2F1, NR4A2, PDK2, PHF21A, PHF3, PIK3CA, POGZ, PPM1D, PPP2R5D, PRKCA, PRPF18, PSMG4, PTEN, PTPN11, RAI1, RFX8, RRP8, RYR2, SCN2A, SETBP1, SETD1B, SETD2, SF3B1, SHANK3, SKIDA1, SLC6A1, SMAD4, SMC3, SNAPC5, SNX5, SPAST, SPEN, STARD9, SUSD4, SYNGAP1, TBL1XR1, TBR1, TCF7L2, TLK2, TMEM178A, TNPO3, TNRC6B, TRAF7, TRIO, TRIP12, TRRAP, UNC80, UPF3B, WAC, WDFY3, WDFY4, WDR26, ZBED11

Column: NIHMS1510455-supplement-Supplementary_Tables_S1-S8.xlsx-Table_S5-Unnamed_1
Caption: of ASD and 5,303 cases with a diagnosis of ID/DD collected from 17 studies11,23-38 (**Supplementary Table 1**)
Genes (95): ACTN4, ADNP, AP2A2, AP2M1, ARID1B, BRAF, CAMK2A, CAMK2G, CASK, CBX5, CDC73, CHD8, CHMP1A, CLTC, CNKSR2, CNOT3, CREB1, CREBBP, CSNK2A1, CTNNB1, CUL1, DDX3X, DLG2, DLG4, DNM1, DUSP3, DYRK1A, EP300, FAF1, FBXO11, FBXW11, GABRB2, GAPVD1, GATAD2B, GRIN1, GRIN2A, GTF3C1, HNRNPU, HSP90AB1, HSPA4, HTT, ING2, KCNB1, KCNH1, KCNJ4, LEO1, MAP2K1, MAPK1, MAPK3, MAPK8IP1, MAPK8IP2, MAPK8IP3, MAPK9, MECP2, NLGN2, NRXN1, PPP5C, PRKACA, PRKAR1A, PRKAR1B, PRKCB, PRPF38A, PSMD3, PTEN, RASGRF1, RBBP4, RBBP5, RNPS1, RPS6KA3, SIN3A, SKIL, SMAD3, SMARCB1, SMURF1, SMURF2, SNAP25, SPTBN1, SREK1, SRSF4, STX1A, STXBP1, SYN1, SYNGAP1, TBR1, TCF4, TFE3, TNPO3, TRA2B, UBC, UBE3A, UIMC1, VAMP2, VCP, VPS4A, YWHAB

Column: nihms-1510455.nxml--Unnamed_0
Caption: of 58 genomic disorders based on previous CNV morbidity maps and the DECIPHER database (**Table 3**)  Intersection between pathogenic CNVs and recurrently mutated genesSignificant in Morbidity Map18 (37 Disorders)KANSL1KIF1AEHMT1SHANK3PHF21AGABRB3RAI1NSD1WHSC121 Additional Genomic DisordersCLTCPPM1DBCL11APAPOLGPOU3F3RFX8HECW2SATB2‡ABI2SF3B1CAPN15SMC1AHUWE1WDR45MECP2CREBBPSUV420H1YWHAGAUTS214 Significant Regions18MEF2CCHD4WDFY4
Genes (30): ABI2, AUTS2, BCL11A, CAPN15, CHD4, CLTC, CREBBP, EHMT1, GABRB3, HECW2, HUWE1, KANSL1, KIF1A, KMT5B, MECP2, MEF2C, NSD1, NSD2, PAPOLG, PHF21A, POU3F3, PPM1D, RAI1, RFX8, SF3B1, SHANK3, SMC1A, WDFY4, WDR45, YWHAG
